Source: Rummagene, which extracts columns of genes from supplementary tables. Genes are given as human symbols even where the study used another organism, and not in the table's order.

Genes (10): EZH2, FDFT1, HMGCR, SQLE, LSS, HMGCS1, ACAT2, DHCR7, SREBF2, CYP51A1
Column: 41419_2021_3760_MOESM1_ESM.doc-0-Primers
Caption: (Life Technologies, USA). The sequences of the primers indicated are shown in Supplementary Table **S1**  Supplementary Files

Genes (8): SREBF2, CYP51A1, FDFT1, HMGCR, LSS, SQLE, EZH2, DHCR7
Column: 41419_2021_3760_MOESM1_ESM.doc-1-Antibodies
Caption: (Life Technologies, USA). The sequences of the primers indicated are shown in Supplementary Table **S1**  Supplementary Files

Genes (7): CYP51A1, DHCR7, SQLE, LSS, SREBF2, FDFT1, EZH2
Column: 41419_2021_3760_MOESM1_ESM.doc-2-Gene_Name
Caption: (Life Technologies, USA). The sequences of the primers indicated are shown in Supplementary Table **S1**  Supplementary Files

Paper: PMC8119982
